Source: Rummagene, which extracts columns of genes from supplementary tables. Genes are given as human symbols even where the study used another organism, and not in the table's order.

Genes (5): IL17A IL2 IL10 MAP1LC3A GAPDH
Column: fphar-15-1433076.nxml-TABLE_1-Primer

Paper: PMC11479876
